Paper: PMC9938891
Source: Rummagene, which extracts columns of genes from supplementary tables. Genes are given as human symbols even where the study used another organism, and not in the table's order.

Column: 41598_2023_Article_30141.nxml--Target; 41598_2023_Article_30141.nxml--Core_target_protein
Caption: the core target protein, and the binding energy data results are shown in Table **4**  Molecular docking results of resveratrol and core target proteinSTAT3TP53PIK3R1AKT1SRCESR1PIK3CAMAPK1PTPN11CTNNB1
Genes (10): STAT3, MAPK1, PIK3R1, AKT1, CTNNB1, PTPN11, TP53, ESR1, SRC, PIK3CA
